Paper: PMC4416191 (part 9 of 15)
Gene lists read by software from the paper's tables and supplementary files (Rummagene). Names were converted to human gene symbols, whatever the organism studied; row order is not kept.

Column: 1471-2164-16-S4-S1-S5.xlsx-summary_OV-ceRNA
Genes (2371): AARS1, AASDHPPT, ABAT, ABCA1, ABCA3, ABCA8, ABCD3, ABCE1, ABCF1, ABCG2, ABHD10, ABHD11, ABHD3, ABHD4, ABI1, ABITRAM, ABL1, ABLIM1, ACAA1, ACAA2, ACACA, ACAD8, ACADM, ACAT1, ACAT2, ACBD3, ACLY, ACO1, ACP1, ACP2, ACSL1, ACSL3, ACTMAP, ACTN1, ACTN4, ACTR1A, ACTR1B, ACTR2, ACTR6, ACVR1, ACYP2, ADA2, ADAM9, ADD1, ADD3, ADGRA3, ADGRB3, ADGRG1, ADGRL3, ADGRL4, ADH5, ADI1, ADIPOR2, ADM, ADNP, ADNP2, ADPGK, ADSS2, AEBP1, AFTPH, AGK, AGL, AGO1, AGPAT1, AGPAT5, AHCY, AHCYL1, AHR, AK1, AK2, AKAP11, AKAP12, AKT1, AKTIP, ALCAM, ALDH3A2, ALDH7A1, ALG6, ALG9, ALKBH1, AMD1, AMFR, AMOTL2, AMPD2, ANK2, ANKMY2, ANKRA2, ANKRD10, ANKRD11, ANKRD17, ANKRD27, ANKRD46, ANKRD49, ANKRD6, ANOS1, ANP32E, ANXA4, ANXA6, ANXA7, AOPEP, AP1G1, AP1S2, AP2A2, AP2B1, AP2M1, AP3D1, AP3M2, AP3S2, APBA2, APH1A, APLP2, APMAP, APOLD1, APP, APPBP2, APPL1, APPL2, APTX, AQP1, AQP4, ARCN1, AREL1, ARF1, ARF3, ARF6, ARFGAP3, ARFIP2, ARHGAP12, ARHGAP17, ARHGAP29, ARHGAP5, ARHGEF18, ARHGEF2, ARHGEF3, ARHGEF6, ARHGEF7, ARID1A, ARID5B, ARL1, ARL2, ARL4A, ARL4C, ARL5A, ARMC1, ARMCX3, ARNT2, ARPC1A, ARPC3, ARPC4, ARPC5L, ASAH1, ASCC1, ASCC3, ASH2L, ASRGL1, ASTN1, ASXL2, ATF1, ATF3, ATF7IP, ATG12, ATG5, ATP10D, ATP1A2, ATP1B2, ATP2A2, ATP2B1, ATP2B4, ATP2C1, ATP6V0E1, ATP6V0E2, ATP6V1A, ATP6V1B2, ATP6V1D, ATP6V1E1, ATP6V1G2, ATP9A, ATRX, ATXN1, ATXN10, ATXN2, AUH, AUTS2, AZIN1, B3GAT1, B4GALT5, BABAM2, BACE1, BAG1, BAG5, BAMBI, BASP1, BAZ1B, BAZ2B, BBS1, BBS10, BBS4, BCAS2, BCHE, BCKDK, BCL10, BCL2L13, BCL6, BCL7B, BCLAF1, BDH2, BECN1, BET1, BEX4, BFAR, BID, BIN1, BIRC2, BLCAP, BLMH, BMAL1, BMERB1, BMI1, BMPR1A, BNIP3, BPGM, BPTF, BRD2, BRD3, BRD4, BSCL2, BSDC1, BSG, BTAF1, BTBD1, BTBD3, BTG3, BUB3, BUD23, BZW1, C11orf58, C11orf68, C1D, C1S, C1orf174, C1orf216, C2CD5, C2orf42, C3AR1, C5orf15, C5orf22, C6orf120, C6orf62, C8orf33, C9orf78, CA12, CA2, CAAP1, CAB39, CACYBP, CADM1, CALCOCO2, CALD1, CALM1, CALM3, CALR, CALU, CAMLG, CAMSAP2, CAND1, CANT1, CANX, CAP2, CAPRIN1, CAPRIN2, CAPZA1, CAPZA2, CAPZB, CARHSP1, CASC3, CASD1, CASK, CASP3, CAST, CAT, CAV1, CAVIN1, CBFB, CBR4, CBS, CBX1, CBX3, CBX5, CBX6, CBY1, CCDC28A, CCDC47, CCDC59, CCDC86, CCDC92, CCL2, CCN1, CCN2, CCNB1, CCNC, CCND2, CCND3, CCNG1, CCNL1, CCT6A, CD151, CD163, CD164, CD2BP2, CD302, CD44, CD46, CD47, CD53, CD58, CD59, CD83, CD93, CDC23, CDC25B, CDC34, CDC42, CDC42BPA, CDC50A, CDH11, CDH2, CDIPT, CDK2AP2, CDKN1A, CDKN1B, CDKN2AIP, CDS2, CDV3, CDYL, CEBPG, CELSR2, CENPF, CENPU, CEP170, CEP350, CEP57, CEP68, CEPT1, CERK, CERT1, CES2, CHCHD3, CHCHD7, CHD1, CHD9, CHFR, CHL1, CHMP1B, CHMP2B, CHMP7, CHN1, CHORDC1, CHST10, CHST12, CHST2, CHSY1, CIAO1, CIAPIN1, CIRBP, CISD1, CKAP2, CKAP4, CKLF, CKS1B, CLASP1, CLASP2, CLCN3, CLDND1, CLEC2B, CLIC4, CLINT1, CLIP2, CLIP3, CLK2, CLK4, CLN5, CLP1, CLSTN1, CMTM6, CNDP2, CNIH1, CNOT2, CNOT7, CNOT8, CNP, CNTNAP1, COASY, COBL, COG2, COG5, COIL, COL1A2, COL3A1, COL4A1, COL4A2, COL4A5, COL5A2, COL6A3, COLEC12, COLGALT2, COMMD10, COMMD3, COMMD8, COMMD9, COMT, COPA, COPS2, COPS4, COPS6, COPS7A, COPS8, COPZ1, COQ10B, COQ2, COQ9, CORO1C, CORO2B, COTL1, COX11, COX7A2L, CP, CPD, CPNE1, CPNE3, CPSF4, CPSF6, CRBN, CREB3L2, CREBL2, CREG1, CRIM1, CRK, CRLF3, CRMP1, CRNKL1, CROT, CRTC3, CRY1, CRYZ, CRYZL1, CS, CSDE1, CSE1L, CSF1R, CSK, CSNK1A1, CSNK1D, CSNK1E, CSNK1G2, CSNK2A1, CSNK2A2, CSRP1, CSTF3, CTBP2, CTCF, CTDSP1, CTDSP2, CTNNA1, CTNNA2, CTNNBIP1, CTNND1, CTNND2, CTR9, CTSA, CTSK, CTSO, CTSS, CUL1, CUL2, CUL3, CUL4A, CUL5, CX3CR1, CXADR, CXCL10, CXCL14, CXCR4, CYB5A, CYB5B, CYB5R1, CYB5R4, CYBC1, CYBRD1, CYFIP1, CYFIP2, CYP51A1, CYREN, CYRIB, CZIB, DAAM1, DAAM2, DAB2, DAG1, DAP, DAP3, DARS1, DAZAP1, DAZAP2, DBF4, DBN1, DBNDD2, DCK, DCLK1, DCN, DCP1A, DCP2, DCPH1, DCTD, DCTN4, DCTN6, DCUN1D1, DDB1, DDHD2, DDIT4, DDOST, DDX17, DDX18, DDX19A, DDX21, DDX23, DDX3X, DDX42, DDX46, DDX47, DEGS1, DEK, DELE1, DENND2B, DENND4B, DENR, DEPP1, DERA, DERL1, DERL2, DEXI, DFFA, DHCR24, DHFR, DHRS3, DHX15, DHX40, DIABLO, DIMT1, DKC1, DKK3, DLAT, DLD, DLG5, DLST, DMTF1, DMXL1, DMXL2, DNAAF5, DNAJA2, DNAJA3, DNAJB1, DNAJB14, DNAJB6, DNAJB9, DNAJC15, DNM1L, DNPEP, DOCK4, DOK5, DPF2, DPM2, DPP3, DPP6, DPP8, DPY19L1, DPY19L4, DPYD, DPYSL3, DR1, DSE, DTNA, DTX4, DUSP1, DUSP14, DUSP22, DUSP6, DUT, DVL3, DYNC1LI1, DYNLT3, E2F3, E2F6, EBAG9, ECHDC1, ECHDC2, ECM2, EDNRB, EEIG1, EFCAB14, EFEMP1, EFHC1, EFHD1, EFHD2, EFNA1, EFNB2, EFS, EGFR, EGR1, EHBP1, EHD4, EI24, EID1, EIF1AX, EIF2AK1, EIF2AK3, EIF2S1, EIF2S2, EIF3A, EIF3B, EIF3J, EIF4B, EIF4E, EIF4EBP2, EIF4G3, EIF4H, EIF5, EIF5B, EIPR1, ELAVL1, ELF1, ELMO1, ELMO2, ELOA, ELOB, ELOC, ELOVL1, EMC1, EMC8, EMP1, ENAH, ENC1, ENDOD1, ENO2, ENPP2, ENTPD6, ENTR1, ENY2, EP300, EPAS1, EPB41L2, EPCIP, EPHA4, EPM2AIP1, EPS15, EPS8, ERBIN, ERCC8, ERGIC2, ERLIN2, ERP29, ESF1, ETF1, ETFRF1, ETV5, EVI2A, EVI2B, EXOC1, EXT2, EXTL2, EZH2, F13A1, F2R, F3, F8, F8A1, FADD, FADS1, FADS2, FAM107A, FAM111A, FAM120A, FAM131A, FAM222B, FAM32A, FAM53C, FAM89B, FAM8A1, FARP1, FBXL12, FBXL5, FBXL7, FBXO21, FBXO28, FBXO3, FBXO34, FBXO9, FBXW11, FBXW2, FCGR2A, FCGRT, FCHSD2, FDFT1, FDX1, FEM1C, FEN1, FEZ2, FHL1, FILIP1L, FIP1L1, FJX1, FKBP1A, FLNC, FLOT1, FMR1, FN1, FN3KRP, FNBP1, FNBP1L, FNBP4, FNDC3A, FNDC3B, FNDC4, FOS, FOXG1, FOXO1, FRYL, FSCN1, FSTL1, FTO, FUBP3, FUCA1, FUS, FUT8, FXR1, FZD3, FZD7, G3BP1, G3BP2, GAB2, GABBR1, GADD45A, GAL3ST4, GALNS, GALNT1, GALNT7, GANAB, GAP43, GAPVD1, GARRE1, GATAD1, GATAD2A, GATD3, GATM, GBE1, GBP1, GBP2, GCA, GCC2, GCLC, GCLM, GCSH, GDI1, GDI2, GEM, GET1, GFAP, GFPT2, GGA1, GGNBP2, GGPS1, GHITM, GID8, GIMAP4, GINS1, GIPC1, GLB1, GLDC, GLG1, GLIPR1, GLRX, GLRX5, GLUD1, GMFB, GMNN, GNA12, GNAI2, GNAI3, GNB1, GNG12, GNG4, GNPDA1, GNS, GOLGA4, GOLGA5, GOLGA8A, GOLGB1, GOLM1, GOLPH3, GOLPH3L, GOLT1B, GORASP1, GORASP2, GOSR1, GOT1, GOT2, GPATCH8, GPBP1L1, GPD1L, GPI, GPKOW, GPNMB, GPR137B, GPR19, GPR37, GPRASP1, GPRC5B, GPSM2, GPX3, GPX7, GRAMD2B, GRB10, GRB2, GRIA2, GRPEL1, GRSF1, GSDME, GSK3B, GSPT1, GSPT2, GSTA4, GSTM3, GTF2A2, GTF2B, GTF2E1, GTF2E2, GTF2H1, GTF2H5, GTF2I, GTF3C1, GTF3C2, GYG1, GYS1, H1-0, H2AZ2, H2BC21, HABP4, HACD2, HACD3, HADH, HADHA, HARS1, HARS2, HCCS, HCLS1, HDAC1, HDAC2, HDAC3, HDAC9, HDDC2, HDGF, HDGFL3, HDHD5, HDLBP, HEATR1, HEBP1, HECA, HECTD3, HEG1, HELZ, HERC2, HERPUD1, HES1, HEXA, HGSNAT, HK1, HLA-DPB1, HLA-DQB1, HLTF, HMBOX1, HMGB2, HMGB3, HMGCL, HMGCR, HMGN4, HMOX1, HNRNPA0, HNRNPC, HNRNPDL, HOMER1, HPRT1, HPS5, HRH1, HS1BP3, HS2ST1, HSD17B11, HSDL2, HSPA2, HSPA9, HSPB8, HSPBAP1, HSPH1, HTATSF1, HYOU1, IBTK, ICE1, ICE2, ICMT, ID1, ID2, ID4, IDH1, IDH3A, IER2, IER5, IFI44L, IFIT5, IFNGR2, IFRD1, IFT57, IFT81, IFT88, IGF2BP2, IGF2R, IGFBP3, IGFBP4, IGFBP5, IGSF3, IL10RB, IL13RA1, ILF3, IMMT, IMP3, IMPA1, ING3, INHBB, INPP5A, INPP5F, INSIG1, INSIG2, INSM1, IPO9, IQGAP1, IRAK1, IRF9, IRS2, ISCA1, ISCU, ISOC1, ITFG1, ITGA5, ITGA6, ITGB1BP1, ITM2A, ITM2C, ITPKB, ITPRID2, IVNS1ABP, JADE1, JAG1, JAK1, JAM3, JMJD1C, JOSD1, JPT1, JTB, JUN, JUNB, JUND, KANSL2, KBTBD11, KBTBD2, KCMF1, KCNJ16, KCNJ2, KCTD12, KCTD3, KCTD5, KDELR1, KDELR2, KEAP1, KHDC4, KHDRBS3, KHSRP, KIAA0232, KIDINS220, KIF13B, KIF1A, KIF1B, KIF2A, KIF3B, KIF5B, KIF5C, KIFBP, KLC1, KLF10, KLF2, KLF6, KLHDC3, KLHL2, KLHL21, KLHL23, KLHL9, KMT5B, KPNA1, KPNA2, KPNA3, KPNB1, KRAS, KRCC1, KRR1, KRT10, KYAT3, LAGE3, LAMC1, LAMP1, LAMP2, LANCL1, LANCL2, LAPTM5, LARP1, LARS1, LASP1, LBR, LDOC1, LEMD3, LEPROT, LEPROTL1, LETMD1, LHFPL2, LHFPL6, LIMA1, LIMCH1, LIMS1, LITAF, LMAN2L, LMO2, LMO3, LMO4, LPL, LPXN, LRIG1, LRP1, LRP10, LRP4, LRPAP1, LRPPRC, LRRC17, LRRC40, LRRC41, LRRC59, LRRC8D, LRRFIP1, LRRN3, LRRTM2, LSAMP, LSG1, LSM1, LSM12, LSM14A, LSM5, LTBP1, LUC7L, LUC7L2, LYN, LYPLA1, LYRM1, LYRM2, LYRM4, LYZ, LZTFL1, M6PR, MACF1, MACIR, MACROH2A1, MAD2L1, MAEA, MAFB, MAFF, MAGEF1, MAGI2, MAML1, MAN1C1, MAN2A1, MAN2B2, MANSC1, MAP1LC3B, MAP2, MAP2K1, MAP3K15, MAP3K4, MAP4, MAP4K3, MAP4K4, MAP7D1, MAPK1, MAPK10, MAPK6, MAPRE1, MAPT, MARCHF2, MARCHF3, MARCHF6, MARCHF7, MARCKS, MARF1, MARK3, MARK4, MAT2A, MAT2B, MATN2, MBD1, MBD3, MBD4, MBNL1, MBP, MCAM, MCFD2, MCL1, MCM3, MCM6, MCTS1, MCUR1, ME2, MEA1, MED1, MED13, MED17, MED21, MED23, MED27, MED28, MED4, MEGF9, MEIS1, MEIS2, MEMO1, MEN1, MEPCE, METAP1, METAP2, MEX3C, MFHAS1, MFN2, MFSD1, MFSD12, MGAT1, MGLL, MGP, MGRN1, MID1, MID1IP1, MIEF1, MINPP1, MIS12, MKNK1, MKNK2, MKRN1, MKRN2, MLC1, MMD, MMP2, MMUT, MNT, MOAP1, MOB4, MOCS2, MORC3, MOSPD1, MOXD1, MPC1, MPC2, MPDU1, MPDZ, MPHOSPH6, MPP1, MRC2, MREG, MRFAP1L1, MRM2, MRPL11, MRPL15, MRPL17, MRPL19, MRPL22, MRPL24, MRPL28, MRPL34, MRPL35, MRPL42, MRPL49, MRPL57, MRPL9, MRPS10, MRPS11, MRPS14, MRPS16, MRPS18A, MRPS18B, MRPS2, MRPS27, MRPS35, MRPS7, MRTFB, MRTO4, MS4A4A, MS4A6A, MSMO1, MSN, MSRA, MSRB1, MSRB2, MSX1, MTCH2, MTCP1, MTDH, MTERF1, MTHFD2, MTMR1, MTMR2, MTMR4, MTMR6, MTMR9, MTREX, MTUS1, MX1, MXI1, MXRA5, MXRA8, MYC, MYCBP2, MYD88, MYDGF, MYH10, MYLK, MYO10, MYO1B, MYO6, NAP1L1, NAP1L3, NAP1L4, NAPA, NASP, NAT10, NAV2, NBN, NBR1, NCALD, NCAN, NCBP2, NCK2, NCOA1, NCOA6, NCOR1, NDE1, NDEL1, NDN, NDP, NDRG1, NDRG2, NDRG3, NDRG4, NDUFA10, NDUFA5, NDUFA9, NDUFC2, NECAP1, NECAP2, NEDD8, NEDD9, NEK4, NELL2, NETO2, NEU1, NFASC, NFE2L1, NFIB, NFIC, NFIL3, NGDN, NGLY1, NIBAN1, NID1, NINJ1, NIPSNAP1, NIPSNAP2, NISCH, NKAPD1, NKRF, NKTR, NKX2-2, NLGN1, NLGN4X, NME4, NOC3L, NOL8, NONO, NOTCH1, NOTCH2, NOVA1, NPC1, NPEPPS, NPLOC4, NPTN, NPTX2, NR2E1, NR2F2, NR3C1, NRAS, NRCAM, NREP, NRIP1, NRN1, NSF, NSFL1C, NSMAF, NSUN5, NT5C2, NT5E, NTRK2, NUAK1, NUCB1, NUDT11, NUDT3, NUDT4, NUP133, NUP153, NUP42, NUP43, NUP54, NUPR1, NUSAP1, NXN, NXT2, OAZ2, ODR4, OGA, OGDH, OGFOD1, OLFML3, OPA1, OPTN, ORMDL2, OS9, OSBP, OSBPL11, OSBPL1A, OSBPL8, OSBPL9, OSER1, OSTM1, OTUB1, OXCT1, OXR1, OXSR1, P4HA1, P4HB, PA2G4, PABPN1, PACSIN2, PADI2, PAF1, PAFAH1B1, PAICS, PAIP1, PAK2, PALLD, PANK2, PAPOLA, PAQR3, PAQR4, PARN, PARP1, PARVA, PAX6, PBK, PBRM1, PBX3, PCDH17, PCDH9, PCLAF, PCM1, PCMT1, PCNP, PCYOX1, PCYOX1L, PDCD10, PDCD6, PDCD6IP, PDE4B, PDE6D, PDE8A, PDE8B, PDGFA, PDGFC, PDGFRA, PDHA1, PDHB, PDHX, PDIA6, PDPN, PDXDC1, PDXK, PDZD2, PEF1, PEG10, PELI1, PELO, PEMT, PEPD, PER1, PEX12, PEX19, PEX3, PFDN1, PFKFB3, PFKM, PFKP, PGD, PGK1, PGRMC1, PGRMC2, PHB1, PHC1, PHC2, PHF1, PHF11, PHF2, PHF20, PHF21A, PHIP, PHKB, PHLDA1, PID1, PIGK, PIK3R1, PIMREG, PIN4, PINK1, PIP5K1C, PIPOX, PITPNA, PITPNB, PITPNC1, PJA1, PJA2, PKD2, PKIA, PKN2, PLAT, PLEKHA5, PLEKHB1, PLEKHB2, PLEKHF2, PLLP, PLOD1, PLOD2, PLP1, PLPBP, PLPP1, PLPP3, PLPPR4, PLS3, PLSCR1, PLSCR3, PLSCR4, PMM1, PMPCB, PNMA1, PNMA2, PNN, PNO1, PNPO, PNRC1, PNRC2, PODXL, POGK, POGZ, POLA1, POLD3, POLDIP2, POLE3, POLI, POLR2E, POLR2F, POLR2H, POLR2J, POLR2K, POLR3B, POLR3K, POMGNT1, POP4, POP5, POSTN, POT1, POU3F2, PPA2, PPCS, PPIC, PPID, PPIF, PPM1D, PPM1G, PPME1, PPP1CB, PPP1R10, PPP1R11, PPP1R12A, PPP1R3C, PPP2CA, PPP2CB, PPP2R1A, PPP2R2A, PPP2R5C, PPP2R5E, PPP3CA, PPP3CB, PPP4R1, PPP6C, PRAF2, PRC1, PRDX3, PREB, PRELID3B, PREPL, PRKACB, PRKAG1, PRKAR1A, PRKAR2B, PRKD1, PRKDC, PRKRA, PRKRIP1, PRMT3, PRNP, PROM1, PROS1, PRPF19, PRPF4, PRPF40A, PRPS1, PRPS2, PRPSAP1, PRPSAP2, PRR13, PRRC1, PRSS23, PRUNE2, PSAT1, PSD3, PSEN1, PSIP1, PSMA5, PSMD10, PSMD13, PSMD3, PSMD5, PSMD7, PSMD8, PSMD9, PSME3, PSMF1, PSRC1, PTBP1, PTCD3, PTDSS1, PTK2, PTP4A1, PTPA, PTPN11, PTPN13, PTPN4, PTPRE, PTPRF, PTPRK, PTPRM, PTX3, PUM1, PUM2, PUS7, PXDC1, PXDN, PXMP2, PYGB, PYROXD1, QDPR, QKI, R3HDM2, R3HDM4, RAB11A, RAB14, RAB1A, RAB1B, RAB20, RAB21, RAB22A, RAB2A, RAB3GAP1, RAB3GAP2, RAB40B, RAB4A, RAB5A, RAB5B, RAB5C, RAB7A, RAB8A, RAB9A, RABGAP1, RABGEF1, RACGAP1, RAD1, RAD21, RAD23B, RAE1, RAF1, RAI14, RALA, RALB, RALBP1, RALGDS, RALY, RAMP1, RANBP2, RANBP6, RANBP9, RAP1A, RAP1GDS1, RAP2A, RAP2B, RAP2C, RASA1, RASSF2, RB1CC1, RBBP4, RBBP6, RBBP8, RBL2, RBM12, RBM15B, RBM22, RBM23, RBM25, RBM26, RBM3, RBM34, RBM5, RBM7, RBM8A, RBMS1, RBX1, RCAN1, RCAN2, RCBTB1, RCBTB2, RCHY1, RCN1, RCN2, RDH11, RDX, REEP1, REEP5, REPIN1, RER1, RETREG2, RETREG3, RETSAT, REV1, REV3L, RFC2, RFK, RFTN1, RFX5, RGL1, RGL2, RGPD5, RGS1, RGS19, RGS2, RGS5, RHEB, RHOBTB3, RHOC, RHOG, RHOQ, RHOT1, RIC8A, RIDA, RIN2, RIOK3, RIOX2, RIT1, RLF, RLIG1, RMDN1, RMI1, RNASEH1, RND3, RNF10, RNF103, RNF11, RNF111, RNF13, RNF138, RNF139, RNF14, RNF24, RNF34, RNF38, RNF4, RNF40, RNF44, RNF7, RNH1, RNPS1, RO60, ROBO1, ROCK1, RPA1, RPA2, RPL28, RPN1, RPP30, RPS6KA2, RPS6KC1, RRAGA, RRAGD, RRM2, RRS1, RSAD1, RSBN1, RSL1D1, RSRC1, RSRC2, RSRP1, RSU1, RTCA, RTCB, RTF2, RTN1, RUBCN, RUFY1, RUFY3, RUSC1, RWDD2B, RYBP, S100PBP, SACM1L, SACS, SAE1, SALL1, SALL2, SAP130, SAP18, SAP30BP, SAR1A, SAR1B, SART1, SART3, SASH1, SATB1, SATB2, SCAMP1, SCARB2, SCCPDH, SCD, SCG5, SCIN, SCN3A, SCNM1, SCP2, SCRN1, SDC2, SDC3, SDC4, SDF2, SDHAF3, SDHC, SDHD, SEC14L1, SEC16A, SEC22B, SEC23A, SEC23B, SEC24A, SEC24B, SEC24C, SEC61A1, SEC63, SEH1L, SELENOT, SEMA5A, SEPHS1, SEPHS2, SEPTIN10, SEPTIN11, SEPTIN8, SEPTIN9, SERBP1, SERINC3, SERP1, SERPINA1, SERPINE1, SERPINH1, SERTAD2, SESN1, SETD1B, SETD3, SETD5, SETX, SF1, SF3A1, SF3A3, SF3B1, SFPQ, SFXN1, SGCB, SGSM2, SGTA, SH2B3, SH3BGR, SH3BGRL, SH3BP4, SH3BP5, SH3GL1, SH3GLB1, SH3YL1, SHC1, SHMT2, SHOC2, SHQ1, SHROOM2, SHTN1, SIAH1, SIDT2, SINHCAF, SIRT2, SLA, SLBP, SLC11A2, SLC12A7, SLC16A1, SLC1A2, SLC1A4, SLC20A1, SLC22A17, SLC24A3, SLC25A12, SLC25A13, SLC25A32, SLC25A36, SLC25A38, SLC25A4, SLC25A44, SLC25A46, SLC26A2, SLC2A1, SLC2A10, SLC30A9, SLC31A1, SLC31A2, SLC35A5, SLC35D2, SLC35E3, SLC38A1, SLC39A1, SLC39A14, SLC39A6, SLC41A3, SLC4A4, SLC6A1, SLC7A5, SLC9A6, SLTM, SMAD1, SMAD2, SMAD4, SMARCA4, SMARCA5, SMARCC2, SMARCE1, SMC4, SMC5, SMC6, SMIM7, SMNDC1, SMPD4, SMS, SMURF2, SMYD2, SNAP25, SNAP29, SNCAIP, SNN, SNRK, SNRPB2, SNRPD1, SNRPD3, SNRPE, SNU13, SNW1, SNX10, SNX11, SNX19, SNX2, SNX27, SNX4, SNX5, SNX6, SNX7, SOBP, SOCS2, SOD2, SON, SORD, SORL1, SOX11, SOX2, SOX4, SOX9, SP3, SPAG9, SPART, SPECC1L, SPEN, SPG11, SPG21, SPG7, SPIN1, SPOCK1, SPOP, SPRY1, SPRY2, SPRY4, SPTLC1, SPTSSA, SQSTM1, SRP19, SRP72, SRPK2, SRPRA, SRPRB, SRPX, SRR, SS18L1, SS18L2, SSBP2, SSPN, SSR1, SSR3, SSRP1, ST13, STAG1, STAG2, STAM, STAMBP, STAT1, STAT3, STAU1, STEAP3, STK17A, STK24, STK25, STK38L, STK39, STMN1, STOM, STON1, STX12, STX18, STX4, STXBP1, STXBP3, SUCLG2, SUCO, SUMO1, SUMO3, SUMO4, SUPT16H, SUPT4H1, SUPT7L, SUSD6, SUZ12, SV2A, SWAP70, SYF2, SYNCRIP, SYNE2, SYNGR2, SYNJ2BP, SYPL1, SYT11, TAF11, TAF2, TAF7, TAGLN, TAGLN2, TANK, TAOK3, TAP1, TAPBP, TARDBP, TASOR, TASOR2, TATDN2, TAX1BP1, TBC1D15, TBC1D9B, TBCC, TBK1, TBL2, TBPL1, TCAF1, TCERG1, TCF4, TCFL5, TCIM, TCTA, TCTN3, TDG, TENM4, TENT5A, TERF1, TERF2, TEX2, TEX261, TFB2M, TFE3, TFG, TFRC, TGFB1I1, TGFBI, TGIF1, TGOLN2, THAP11, THAP12, THBS2, THOC2, THTPA, THUMPD1, THY1, TIA1, TIGAR, TIMCC, TIMM10, TIMM13, TIMM17A, TIMM23, TIMP2, TIMP3, TIPARP, TIPRL, TJP1, TJP2, TLCD3A, TM4SF1, TM9SF3, TMBIM1, TMBIM4, TMCO1, TMED2, TMED3, TMED5, TMED7, TMED9, TMEM100, TMEM106B, TMEM109, TMEM123, TMEM127, TMEM131, TMEM135, TMEM14A, TMEM165, TMEM168, TMEM176A, TMEM184B, TMEM230, TMEM248, TMEM255A, TMEM33, TMEM41B, TMEM43, TMEM47, TMEM50A, TMEM50B, TMEM70, TMEM87A, TMEM97, TMEM9B, TMOD1, TMT1A, TNFAIP6, TNFRSF1A, TNFRSF21, TNIK, TNIP1, TNIP2, TNKS2, TNPO1, TNPO3, TNS3, TOB1, TOB2, TOMM20, TOMM70, TOP1, TOP2A, TOPBP1, TOPORS, TOR1A, TOR1AIP1, TOR1B, TP53BP2, TPCN1, TPD52, TPD52L2, TPGS2, TPM4, TPP1, TPP2, TPR, TPST1, TPST2, TPX2, TRAK2, TRAM1, TRIAP1, TRIB1, TRIB2, TRIM13, TRIM2, TRIM22, TRIM24, TRIM27, TRIM33, TRIM37, TRIM44, TRIM8, TRIM9, TRIOBP, TRPS1, TSC1, TSC22D3, TSEN34, TSFM, TSLIG3A, TSN, TSNAX, TSPAN12, TSPAN13, TSPAN14, TSPAN31, TSPAN6, TSPAN7, TSPYL1, TSPYL4, TSR2, TTC13, TTC19, TTC3, TTC4, TUBB2B, TUBB6, TUFM, TULP3, TUT7, TWF1, TXLNA, TXN2, TXNDC15, TXNDC5, TXNIP, TXNL4A, TXNRD1, UBAC1, UBAP1, UBAP2, UBE2A, UBE2B, UBE2D2, UBE2D3, UBE2E3, UBE2G1, UBE2H, UBE2L3, UBE2L6, UBE2N, UBE2Q1, UBE2V2, UBE2W, UBE2Z, UBE3A, UBE3C, UBE4A, UBL3, UBN1, UBP1, UBR5, UFD1, UFL1, UFM1, UGDH, UNC119B, UNC13B, UNG, UPF3A, UPF3B, UQCC1, UQCRB, URI1, URM1, USF2, USO1, USP10, USP13, USP14, USP16, USP22, USP25, USP3, USP33, USP34, USP4, USP47, USP7, USP8, USP9X, UTP11, UTP14C, UXS1, VAMP3, VAPA, VAPB, VAT1, VCAM1, VCAN, VCP, VDAC1, VDAC3, VEGFA, VEZF1, VGLL4, VPS13C, VPS26A, VPS37B, VPS37C, VPS45, VPS4A, VPS4B, VPS52, WAC, WARS1, WASF1, WASF3, WASHC4, WASHC5, WBP11, WBP1L, WBP2, WDR1, WDR19, WDR26, WDR3, WDR41, WDR45B, WDR47, WDR7, WDR73, WDR82, WEE1, WFS1, WIPF2, WIPI1, WIPI2, WNK1, WNT5A, WSB1, WSB2, WSCD1, WTAP, WWC3, XBP1, XKR8, XPC, XPO1, XPO6, XPOT, XRCC5, YARS1, YBX3, YEATS2, YES1, YIPF5, YIPF6, YKT6, YLPM1, YME1L1, YPEL5, YRDC, YTHDC1, YTHDF1, YTHDF2, YTHDF3, YWHAE, YWHAH, YY1, ZBTB11, ZBTB20, ZBTB35, ZBTB38, ZBTB5, ZC3H11A, ZC3H14, ZC3H7A, ZC3HAV1, ZCCHC10, ZCCHC8, ZDHHC14, ZDHHC6, ZDHHC7, ZEB1, ZFAND3, ZFAND5, ZFP36, ZFP36L1, ZFR, ZFYVE16, ZFYVE21, ZHX2, ZIC1, ZKSCAN1, ZMAT3, ZMIZ1, ZMPSTE24, ZMYM3, ZMYM4, ZMYND11, ZMYND8, ZNF106, ZNF12, ZNF140, ZNF146, ZNF148, ZNF189, ZNF195, ZNF207, ZNF22, ZNF226, ZNF26, ZNF263, ZNF266, ZNF274, ZNF292, ZNF302, ZNF331, ZNF395, ZNF410, ZNF43, ZNF532, ZNF544, ZNF562, ZNF580, ZNF587, ZNF606, ZNF611, ZNF665, ZNF706, ZNF83, ZNF91, ZSCAN18, ZWINT, ZZZ3
